Paper: PMC4031311
Gene lists read by software from the paper's tables and supplementary files (Rummagene). Names were converted to human gene symbols, whatever the organism studied; row order is not kept.

Column: v1.xml-Table_1-Primer_pairs
Genes (7): EXOSC10, MRPL28, EXOSC8, SLC10A7, EXOSC9, EXOSC6, EXOSC1
